Paper: PMC5680222
Gene lists read by software from the paper's tables and supplementary files (Rummagene). Names were converted to human gene symbols, whatever the organism studied; row order is not kept.

Column: 41467_2017_510_MOESM2_ESM.xlsx-Supplementary_Data_1-Experiment
Caption: focused on the TF binding regions obtained from the MCF7 cell line and mined 7**1**  Supplementary Data 1
Genes (63): AHR, ARID3A, ARNT, CHD1, CREB1, CTBP1, CTCF, CUX1, DPF2, E2F4, ELK1, ERG, ESR1, ESRRA, EZH2, FOS, FOXA1, FOXK2, GATA3, GATAD2B, GREB1, GTF2F1, HCFC1, HDGF, HSF1, JUN, KLF4, MAZ, MBD2, MLLT1, MNT, MTA1, MTA2, MTA3, MYC, NBN, NONO, NR2F2, NRF1, PKNOX1, POLR2A, RAD21, RCOR1, RFX1, SIN3A, SIX4, SP1, SREBF1, STAG1, TARDBP, TCF7L2, TFAP2C, TLE3, YBX1, ZBTB11, ZBTB33, ZBTB40, ZHX2, ZKSCAN1, ZNF207, ZNF217, ZNF592, ZNF687
